Paper: PMC3750399
Source: Rummagene, which extracts columns of genes from supplementary tables. Genes are given as human symbols even where the study used another organism, and not in the table's order.

Column: 1742-2094-10-84.nxml--Gene
Caption: Each of the chromosome 2**1**  A summary of the inflammation-related genes located on chromosome 21βAPPBACE2S100BCXADRADAMTS1ADAMTS5TIAM1SOD1IFNAR2IFNAR1IFNGR2RIPK4CBSPRMT2
Genes (13): ADAMTS5 IFNAR1 ADAMTS1 RIPK4 SOD1 CXADR IFNAR2 CBS S100B TIAM1 PRMT2 IFNGR2 BACE2
